Paper: PMC11931025
Source: Rummagene, which extracts columns of genes from supplementary tables. Genes are given as human symbols even where the study used another organism, and not in the table's order.

Column: fimmu-16-1505247.nxml-Table_1-Target
Genes (5): CD276, CD33, CD70, IL1RAP, IL3RA
